Paper: PMC4737313
Source: Rummagene, which extracts columns of genes from supplementary tables. Genes are given as human symbols even where the study used another organism, and not in the table's order.

Column: ANA-79-90.nxml--ID
Caption: a previous study.36 Demographic, clinical, and neuropathological information for controls are reported in Table **4**  Summary of the Postmortem Control CohortC1C2C3C4C5C6C7C8C9C10C11C12C13
Genes (9): C6, SUPT20H, C3, C4A, C9, C2, C7, C12orf57, C5
